Paper: PMC3631512
Source: Rummagene, which extracts columns of genes from supplementary tables. Genes are given as human symbols even where the study used another organism, and not in the table's order.

Column: 10875_2013_Article_9875.nxml--Bone_marrow
Genes (7): CD40LG ICOS CD81 CD19 CD34 CD22 CR2

Column: 10875_2013_Article_9875.nxml--Peripheral_bloodcsl
Genes (6): CD22 UNG CD19 CD34 PMS2 CD40
